Paper: PMC11044380
Gene lists read by software from the paper's tables and supplementary files (Rummagene). Names were converted to human gene symbols, whatever the organism studied; row order is not kept.

Column: 13024_2024_726_MOESM2_ESM.xlsx-S2_CyTOF_Panel-Target
Genes (20): B3GAT1, CD14, CD19, CD27, CD28, CD33, CD36, CD38, CD4, CD5, CD69, CTLA4, ENTPD1, FCGR1A, IL3RA, KLRB1, KLRG1, NCAM1, PTPRC, TIGIT
